Paper: PMC11441673
Gene lists read by software from the paper's tables and supplementary files (Rummagene). Names were converted to human gene symbols, whatever the organism studied; row order is not kept.

Column: pone.0310843.s001.docx-5-S5_Table_List_of_screened_cDEGs_scDEGs_from_cDEGs_through_survival_analysis
Genes (54): ABAT ACADSB ALDH6A1 ALDOB APEH ATP6V0D2 ATP6V1C2 C3 CLCNKA CRHBP CYP2B6 DIO1 ENO2 EPB41L4B F11 FAM169A FECH FGF1 GGT6 HEPACAM2 HYKK IYD MPP7 MT1G MTCH2 MTURN NNMT NR1I3 OCLN PLG PPP1R13L PRLR PROM2 PTGER3 PTH1R RAB25 RALGPS1 RASL11B RHBG SERPINA5 SLC12A1 SLC12A3 SLC16A3 SOST SUCLG1 SUSD4 TGFBR3 TMEM178A TMEM52B TNFAIP6 TRPM3 UMOD WDR72 ZNF395

Column: pone.0310843.s001.docx-6-S6_Table_List_of_key_genes_KGs_from_PPI_network_based_on_different_topological_measures_1
Genes (8): ALDH6A1 ALDOB ENO2 PLG SERPINA5 SLC12A1 SLC12A3 UMOD

Column: pone.0310843.s001.docx-9-S9_Table_Docking_binding_affinity_scores_kcal_mol_between_the_proposed_drugs_and_30_independent_receptors_published
Genes (30): ALB ALDH6A1 ALDOB BIRC5 CASR CCNB2 CCND1 CEP55 CXCL12 CXCR4 EGF EGFR ENO2 FBP1 FOXM1 HMGCS2 HSD11B2 KIF20A KNG1 MELK OGDHL PCK1 PLG PTPRC RRM2 SLC12A1 TOP2A TPX2 UBE2C VSIG4
